Paper: PMC8578373
Source: Rummagene, which extracts columns of genes from supplementary tables. Genes are given as human symbols even where the study used another organism, and not in the table's order.

Column: 41419_2021_4359_MOESM6_ESM.xls-Sheet1-Table_S3_Information_of_antibody
Caption: pieces <1 mm3, added to 10 mL of DMEM (HyClone, Logan, UT, USA) containing **2**  Supplementary Table2. Information of antibody
Genes (32): ALDOA, CD14, CD4, CD63, CD8A, CS, ENO1, HK2, IDH1, IDH2, IL7R, ITGA4, ITGAM, ITGAX, LAMP1, MDH1, MDH2, MT-CO1, NCAM1, NDUFB8, NT5E, OGDH, PDIA4, PGK1, PKM, PTPRC, SDHA, SDHB, SLC2A1, SLC2A3, TSG101, UQCRC2
